Paper: PMC10970885
Gene lists read by software from the paper's tables and supplementary files (Rummagene). Names were converted to human gene symbols, whatever the organism studied; row order is not kept.

Column: ijms-25-03446.nxml-Table_2-Gene_Symbol
Genes (21): ABI1, ATP1A3, BIN1, CDC42EP4, CWC22, DBNL, EEF1D, MAP1B, MAP4, MLF2, NDRG1, PDC, PPIG, PPM1E, RRBP1, RTN4, SPTAN1, SRRM2, STXBP1, SYN1, TAGLN3

Column: ijms-25-03446.nxml-Table_3-Gene_Symbol
Genes (36): AAK1, ADD3, AKAP12, CADPS, CCNY, CDKN2AIP, CEND1, COMT, EIF4G1, EIF4G3, FARP1, G3BP2, GAP43, HDGFL2, HNRNPA1, HSP90AB1, IQGAP2, LSM14A, MAP1B, MAP2, MYH9, NDRG1, NDRG2, NHERF1, NOP56, NSUN2, PBDC1, RANBP3, RNF20, SGIP1, SLC16A8, SRRM2, TCEAL5, TJP2, VCL, VPS4B
